Paper: PMC1796866
Gene lists read by software from the paper's tables and supplementary files (Rummagene). Names were converted to human gene symbols, whatever the organism studied; row order is not kept.

Column: 1471-2164-8-26.nxml--Unnamed_0
Caption: moderate correlation (r = 0.70) between both tissues (see the Methods section and Table **4**)  Comparison of expression ratios in patients with SALS and Alzheimer's diseaseGene SymbolAQP1CEBPDSERPINA3SLC14A1SLC12A5CYCSDSCR1L1NRGNPCP4ATP5A1CAP2GNASNDUFA4UCHL1YWHAHPNMA2RTN1OLFM1RTN4CHN1MDH1BEX1NEF3VSNL1ENC1NEFLSNAP25MT2AMT1EMT1GANXA2MT1XATP1A3ATP6V1AEGR1EIF4A2NSFCHGB
Genes (38): RCAN2, CYCS, ATP6V1A, MDH1, RTN4, SLC14A1, OLFM1, ATP1A3, ANXA2, SNAP25, MT1G, ENC1, AQP1, MT1X, NEFM, RTN1, PNMA2, SLC12A5, PCP4, NRGN, BEX1, CAP2, ATP5F1A, CHGB, YWHAH, COXFA4, CEBPD, NEFL, MT2A, NSF, MT1E, UCHL1, EGR1, EIF4A2, SERPINA3, VSNL1, CHN1, GNAS
